Paper: PMC7497444
Source: Rummagene, which extracts columns of genes from supplementary tables. Genes are given as human symbols even where the study used another organism, and not in the table's order.

Column: 12031_2020_Article_1620.nxml--Genes
Caption: all 10 hub genes were independent risk factors for evaluating OS of LGG (Table **2**)  Cox regression results of ten hub genes in LGGCDC20FN1AURKBAURKAKIF2CBIRC5CCNB2UBE2CCCNA2CENPE
Genes (10): AURKA, AURKB, BIRC5, CCNA2, CCNB2, CDC20, CENPE, FN1, KIF2C, UBE2C
